Paper: PMC10951872
Gene lists read by software from the paper's tables and supplementary files (Rummagene). Names were converted to human gene symbols, whatever the organism studied; row order is not kept.

Column: JCMM-28-e18205-s001.xlsx-qualitative_of_summary_peptide-Unnamed_1
Genes (440): AAAS, AAK1, ABCF1, ACACA, ACTB, ACTN4, ADD1, ADNP, AEBP2, AFAP1, AGAP1, AHCTF1, AKAP1, AKT1, ALS2, AMOT, AP3D1, ASAP2, ATF7IP, ATR, ATRX, BACC1, BAG3, BAG6, BASP1, BAZ1A, BAZ1B, BCL7C, BCL9, BEND3, BICD2, BIN1, BIRC6, BNIP3, BOP1, BRD2, BRD3, BRD4, BRWD1, BTAF1, BTF3, BUD13, CAAP1, CAVIN1, CAVIN2, CBX5, CCAR2, CCDC6, CCNL1, CCNY, CCZ1, CD44, CDC23, CDK12, CDS2, CDYL, CEBPZ, CETN2, CHD2, CHD4, CHERP, CKAP4, CLK3, COIL, COMT, CPSF7, CSTF3, CTR9, DCAF8, DCLK2, DDX10, DDX20, DDX21, DDX24, DDX41, DDX42, DDX54, DEK, DHX8, DHX9, DIDO1, DKC1, DMAP1, DNM1L, DNMT1, DOCK7, DOK4, DTD1, DTNA, EEF1B2, EEF1D, EEF1G, EGR4, EHD1, EHD2, EIF3B, EIF3C, EIF3G, ENAH, EPHA2, EPN3, ERBB3, ESF1, EZH2, FARP1, FLNA, FLNC, FN1, FNBP4, FXR1, FXR2, FZR1, G3BP1, GAB3, GIGYF2, GIT1, GNL3, GNPAT, GOLM1, GPN1, GZF1, HACD3, HCFC1, HDAC1, HDAC2, HDGF, HERC2, HGSNAT, HM13, HMGA1, HMGA2, HMGN1, HNRNPC, HNRNPD, HNRNPK, HNRNPU, HSPB1, HUWE1, IGF1R, IGF2R, ILF3, INF2, INTS12, INTS13, IRS2, ITGAM, ITPRID2, ITSN1, IWS1, JPT1, JUNB, JUND, KAT7, KDM1A, KDM2A, KDM5A, KDM7A, KHSRP, KIF1B, KIFAP3, KLC2, KLF16, KMT2D, KNOP1, KRI1, KTI12, KTN1, LARP1, LARP7, LASP1, LEMD2, LEO1, LIMA1, LMBRD1, LMNA, LMNB1, LMNB2, LSM12, MACF1, MAP1B, MAP4, MAPT, MATR3, MBD2, MCL1, MCM2, MCM3, MCRS1, MDC1, MECP2, MED24, MFAP1, MIEF1, MIER1, MLF2, MPHOSPH10, MRTO4, MSH6, MTA2, MTDH, MXRA7, MYH10, MYH14, MYH9, MYLK, MYO9B, NAF1, NCAM1, NCOA5, NCOR2, NEDD4, NELFB, NEMF, NEXN, NFIA, NFIC, NFIX, NIPBL, NKAP, NMT1, NOC2L, NOP14, NOP56, NOP58, NPM1, NRBP1, NSUN2, NT5C3A, NUCB1, NUCKS1, NUFIP2, NUP35, NUP88, NUP98, NVL, OSBP, OSTF1, P4HB, PA2G4, PABPN1, PAF1, PAK1, PAK2, PAK4, PALLD, PALM, PALM2AKAP2, PARN, PBRM1, PCBP1, PCBP2, PCM1, PCNP, PCNT, PDCD11, PDCD4, PDE8A, PDIA6, PDS5B, PEA15, PELP1, PGAM1, PGK1, PGM3, PHC3, PHF10, PHF2, PHF6, PHIP, PHRF1, PKD2, PKN1, PKN2, PLEC, PML, PNISR, POGZ, POLR2A, PPIG, PPIL4, PPP1R12A, PPP1R2, PPP4R2, PPP6R3, PRKRA, PRPF3, PSIP1, PSMD1, PSMD4, PTCD3, PTMA, PUF60, PUM2, PWP1, PWP2, RAI14, RALY, RBBP6, RBM10, RBM14, RBM17, RBM25, RBM27, RBM39, RBM5, RBM8A, RBMX, RBP1, RBP2, RCC1, RCC2, RCOR1, RCOR2, REPS1, RER1, RERE, RFC1, RFTN1, RIC1, RIF1, RMDN3, RNF20, RPAP3, RPL14, RPRD2, RPTOR, RRP12, RRP15, RRP8, RTN4, SAFB, SCAF8, SCAP, SCRIB, SEC62, SET, SETD2, SF3A1, SGPP1, SGTA, SIN3A, SLC31A2, SLIRP, SLK, SLTM, SMC3, SND1, SNIP1, SNTB1, SNTB2, SNW1, SON, SOX10, SPAG9, SPECC1, SPG21, SPTBN1, SRC, SRF, SRPK1, SRPRA, SRRM1, SRRM2, SRRT, SRSF1, SRSF2, SRSF6, SRSF7, SRSF9, SSRP1, STK11, STK3, STMN1, STT3B, STUB1, STX4, SUDS3, SUPT5H, SUPT6H, SVIL, SYNE2, TACC2, TAF12, TCEA1, TCF12, TCF20, TCF4, TERF2, TFPT, THOC1, THOC5, TJP2, TMA16, TMBIM1, TMF1, TMX1, TOMM20, TOMM22, TOP1, TOP2A, TOP2B, TPR, TRA2A, TRA2B, TRAF4, TRIM24, TRIM28, TRIP12, TRMT1, TRPS1, TTF1, U2AF2, U2SURP, UBAP2, UBE4B, UBQLN2, UBR4, UBXN1, UHRF1, USO1, UTP15, UTP18, UTP20, VAMP4, VCL, VDAC1, VDAC2, VPS4B, WAPL, WBP11, WDR77, WIPI2, XPC, XRCC1, YAP1, ZBED6, ZC3H4, ZC3HC1, ZFR, ZFX

Column: JCMM-28-e18205-s003.xlsx-self-renewa-Unnamed_1
Genes (139): AAK1, ACTB, ACTN4, ADD1, AEBP2, AGAP1, AKAP1, ALS2, AMOT, ATF7IP, BACC1, BAG3, BAG6, BCL9, BIN1, BIRC6, BRD2, BRWD1, BTF3, CCDC6, CDC23, CDK12, CDYL, CETN2, CKAP4, CLK3, CPSF7, DCAF8, DDX20, DEK, DHX8, DIDO1, DMAP1, DNM1L, DOK4, DTD1, EEF1G, EHD1, ENAH, EPHA2, EPN3, EZH2, FLNC, FXR2, GIGYF2, GNPAT, GPN1, GZF1, HGSNAT, HNRNPD, HNRNPU, HSPB1, IRS2, ITPRID2, JPT1, JUND, KHSRP, KIF1B, KIFAP3, KLC2, LASP1, LEMD2, LSM12, MACF1, MAP4, MAPT, MCM3, MLF2, MTA2, MYH10, MYO9B, NCOR2, NELFB, NEMF, NUFIP2, NUP35, P4HB, PAK1, PAK2, PAK4, PALLD, PALM2AKAP2, PCBP2, PCM1, PCNP, PEA15, PGAM1, PGK1, PGM3, PHC3, PKD2, PKN2, PPIG, PPIL4, PPP1R12A, PRKRA, PSMD4, PTMA, PUF60, PUM2, RAI14, RBM25, RBM27, RBP1, RIF1, RPAP3, RPL14, RRP15, RTN4, SCAP, SLIRP, SND1, SPAG9, SRSF2, STK11, STMN1, STT3B, SUPT5H, SUPT6H, SYNE2, TACC2, TAF12, TCF20, TERF2, TMBIM1, TOMM22, TPR, TRAF4, TRIP12, TRMT1, U2SURP, UBAP2, UBR4, UBXN1, UTP20, VCL, VDAC2, WBP11, YAP1

Column: JCMM-28-e18205-s002.xlsx-default_1-Unnamed_1
Genes (104): ABCF1, AHCTF1, AKT1, AP3D1, ATRX, BASP1, BAZ1B, BEND3, BTAF1, CAVIN1, CCAR2, CCNL1, CCNY, CHD4, CTR9, DDX10, DDX21, DDX24, DDX42, DKC1, DNMT1, DOCK7, EEF1D, EIF3B, EIF3C, FARP1, G3BP1, GOLM1, HACD3, HDAC1, HDAC2, HDGF, HM13, HMGA1, HMGA2, HMGN1, HNRNPC, HUWE1, IGF2R, INF2, ITGAM, ITSN1, IWS1, KDM1A, KDM2A, KNOP1, KRI1, LARP7, LIMA1, LMNA, MAP1B, MCRS1, MDC1, MECP2, MFAP1, MPHOSPH10, MXRA7, MYH9, NEDD4, NFIC, NIPBL, NOP56, NOP58, NPM1, NSUN2, NT5C3A, NUCKS1, OSBP, PALM, PBRM1, PDS5B, PHF2, PHF6, PHIP, PML, PSIP1, PWP1, RALY, RBM10, RBM5, RCC2, RFTN1, RPRD2, RPTOR, SAFB, SCAF8, SEC62, SLTM, SMC3, SNTB1, SNW1, SON, SPTBN1, SRRM1, SRRM2, TFPT, THOC1, TMF1, TOMM20, TOP2B, TRIM28, UBQLN2, UTP18, XPC
